Paper: PMC10775979
Gene lists read by software from the paper's tables and supplementary files (Rummagene). Names were converted to human gene symbols, whatever the organism studied; row order is not kept.

Column: ppat.1011894.s001.xlsx-Figure_4F-Unnamed_0
Caption: Data that underlies Figure panels 1A, 1B, 1F, 1G, 2B, 3A, 3B, 3C, 3D, 3F, 3G, 3H, 4A, 4B, 4C, 4D, 4E, 4F, 4G, 8A, 8B, 8C, 8D, 8E, 8G, 8H, 9I.(XLSX)  Click here for additional data file
Genes (5): MAVS, TBK1, TICAM1, TRAF3, STING1
